Gene lists read by software from the paper's tables and supplementary files (Rummagene). Names were converted to human gene symbols, whatever the organism studied; row order is not kept.

Genes (1539): A1BG, AADACL3, ABCA2, ABCA9, ABCC3, ABCC6, ABCG4, ABHD12, ABHD4, ABHD5, ABHD6, ABLIM2, ABLIM3, ABTB2, ACCS, ACKR3, ACOT12, ACOX2, ACP3, ACSL1, ACSL4, ACSL6, ACSS1, ACTR3, ACVR1C, ACYP1, ADAM23, ADAM8, ADAMTS10, ADAMTS7, ADAMTSL1, ADAP2, ADAT3, ADCY4, ADCY6, ADCY7, ADORA2B, ADPRH, ADRA1B, ADRA2A, AFAP1L1, AFAP1L2, AFG1L, AGAP5, AGAP9, AGR2, AGR3, AGT, AHNAK2, AIF1L, AIRE, AK1, AK4, AKAP19, AKNAD1, ALDH1A1, ALDH1A3, ALDH1B1, ALG13, ALPK1, AMBN, AMIGO1, AMT, AMY1C, AMZ1, ANKRD11, ANKRD29, ANKRD30BL, ANKRD34B, ANKRD35, ANKRD36, ANKRD36B, ANKRD45, ANKRD65, ANKS3, ANO10, ANO7, ANP32A, ANXA1, ANXA13, ANXA2, ANXA3, ANXA9, AOAH, AOC3, AOPEP, AP1S2, APCDD1, APOBEC3B, APOC2, APOE, APOL6, APPL2, AQP12A, ARAP2, ARGLU1, ARHGEF37, ARHGEF40, ARID5B, ARL14, ARL17A, ARL4C, ARL6, ARL8B, ARNT2, ARPC4-TTLL3, ARSL, ARVCF, ASAP2, ASB4, ASGR2, ASPG, ASPSCR1, ASRGL1, ASS1, ASTE1, ATAT1, ATL1, ATOX1, ATP10B, ATP1A1, ATP2A3, ATP2C2, ATP6V0B, ATP6V1C2, ATP7A, B3GALNT1, B9D1, BAG3, BAHCC1, BAMBI, BAZ1B, BBS5, BCKDHB, BCL11B, BCL2, BCL2L14, BDH1, BEGAIN, BEST3, BHLHE22, BHLHE40, BLNK, BLVRA, BMAL1, BMP2, BMP4, BMP5, BMP7, BMP8B, BNIP3L, BNIPL, BRD3, BRI3BP, BTG2, BTN2A1, BTNL9, C11orf86, C11orf97, C12orf75, C17orf78, C19orf18, C1QTNF12, C1orf21, C2, C2CD5, C2orf68, C2orf72, C6orf15, C6orf163, C8orf44-SGK3, C9orf153, CA13, CA9, CABLES2, CABP7, CACNA1C, CACNB2, CACNG7, CADM1, CALB1, CALML5, CAMKV, CAPG, CAPN12, CAPN13, CAPN2, CAPS, CAPSL, CARD10, CARD14, CARD8, CASP10, CASP6, CASTOR1, CATSPER2, CAVIN1, CAVIN3, CBFA2T3, CBX2, CCDC137, CCDC14, CCDC142, CCDC146, CCDC177, CCDC183, CCDC196, CCDC88B, CCL28, CCNL2, CCPG1, CCR6, CD44, CD5, CD8A, CD8B, CDC42BPG, CDC42EP2, CDC45, CDC7, CDCA7, CDCA7L, CDH13, CDH2, CDHR1, CDK11A, CDKL5, CDKN1A, CDKN1B, CDKN1C, CDKN2A, CDR2L, CDT1, CEBPZOS, CECR2, CEL, CEMIP, CENPK, CENPU, CEP131, CEP72, CEP95, CERCAM, CES1, CFAP144, CFAP251, CFAP418, CFAP92, CFDP1, CFLAR, CFTR, CHADL, CHAF1A, CHD6, CHDH, CHI3L1, CHN2, CHP2, CHRM3, CHST11, CHST13, CHST15, CHST2, CHSY3, CIB2, CISH, CKM, CLASRP, CLC, CLCA1, CLDN1, CLEC1B, CLIC3, CLIC5, CLN3, CLRN3, CLTB, CLU, CMKLR1, CNDP1, CNPY1, CNPY4, CNTLN, CNTNAP2, CNTRL, COCH, COL10A1, COL17A1, COL27A1, COL9A3, COQ8A, COTL1, COX11, COXFA4L3, CPAP, CPEB2, CPN1, CRAT, CRTC1, CRYBB1, CRYBG2, CRYM, CSGALNACT1, CSMD1, CST1, CST2, CST5, CST6, CST7, CSTF3, CSTL1, CTNNA2, CTNNB1, CTSL, CTSS, CTSV, CTSZ, CWH43, CXADR, CXCL1, CXCL12, CXCL14, CXCL2, CXCR4, CYB5R2, CYBRD1, CYP2S1, CYP39A1, CYP4X1, CYRIA, CYTH1, CYTH3, CYTIP, D2HGDH, DACT2, DAPK2, DAPL1, DCBLD1, DDB2, DDIAS, DDIT4L, DEFA5, DEFB1, DEGS1, DENND11, DENND2C, DENND4B, DEPDC7, DEPTOR, DGAT1, DGKG, DGKZ, DIAPH3, DIDO1, DIPK1B, DIRAS1, DISC1, DKK1, DKK4, DLG4, DLL1, DLL3, DLX2, DLX3, DLX5, DMRT2, DMTF1, DNAAF4, DNAH10, DNAH11, DNAJB5, DNAJC15, DNAJC30, DND1, DNM3, DNMBP, DNPEP, DOC2A, DOCK4, DOCK8, DOK7, DPCD, DPEP1, DPP4, DRD2, DRD4, DUSP6, DYNC1I1, DYSF, E2F4, EBLN2, ECHDC2, ECM1, EDAR, EDN3, EEF2K, EFCAB14, EFCAB3, EFHD1, EIF5, ELAPOR1, ELF3, ELF4, ELF5, ELL2, ELOVL7, EML1, EMX2, ENGASE, ENOX1, ENPP1, ENTPD3, EPDR1, EPHA2, EPHA4, EPHB2, EPHB3, EPHB4, EPHX1, EPN3, EPS15, ERBB3, ERCC8, ERLN, ERMP1, ESPN, ETS2, ETV4, ETV5, EXOC3L4, EYA2, F12, FABP4, FAM107B, FAM110C, FAM117A, FAM13B, FAM161A, FAM167A, FAM174B, FAM177A1, FAM177B, FAM178B, FAM221B, FAM234B, FAM3B, FAM3D, FAM78B, FANCA, FANCG, FAR2, FARP1, FASLG, FBLIM1, FBLN1, FBRSL1, FERMT2, FFAR4, FGD5, FGF13, FGF18, FGF19, FGF20, FGF3, FGFR2, FHL2, FIGN, FILIP1L, FLRT3, FMNL3, FMO5, FNDC4, FOLR1, FOLR3, FOXA1, FOXA2, FOXA3, FOXC1, FOXD2, FOXM1, FOXO3, FOXP1, FOXP4, FOXQ1, FOXS1, FRAS1, FRMD3, FRMD4A, FRMPD1, FRZB, FSCN1, FTH1, FTHL17, FXYD2, FYN, GABARAPL1, GAD1, GALM, GALNT12, GALNT14, GALNT18, GALR2, GAN, GARNL3, GAS2L1, GAS6, GATA5, GATA6, GCLM, GDE1, GDF10, GDF15, GDPD3, GDPD5, GET4, GGA3, GGT1, GGTLC1, GGTLC2, GINS2, GINS3, GINS4, GJA1, GJB4, GJD4, GLRA2, GLYCTK, GMNN, GNA12, GNAZ, GNG4, GNL3L, GNRH1, GOLGA6C, GOLGA6L4, GOLGA6L9, GOLGA7B, GOLGA8A, GOLGA8J, GOLM1, GOSR2, GPC1, GPC2, GPNMB, GPR132, GPR137B, GPR161, GPR83, GPRC5C, GPX3, GPX8, GRHL1, GRHL3, GRIN2C, GRM8, GSDMB, GSG1, GSK3B, GSTA4, GSTT2B, GUCA2A, GUCY2C, GULP1, GXYLT1, HAUS4, HCAR3, HECA, HECTD4, HECW2, HELZ2, HEPACAM2, HES1, HES5, HEY1, HGD, HHIP, HIF3A, HILPDA, HIP1R, HLA-DRA, HMCN2, HMGA1, HMGN2, HNF1A, HNRNPAB, HNRNPU, HOMER2, HOPX, HOXA3, HOXA9, HOXB2, HOXD8, HPCAL1, HPDL, HS3ST4, HS6ST3, HSBP1L1, HSH2D, HSP90B1, HSPA12A, HSPA2, HSPA4, HYAL3, ID2, ID4, IDH1, IFFO1, IFI6, IFIT2, IFITM5, IGDCC3, IGF2, IGF2BP1, IGFBP7, IGFBPL1, IGFL2, IGFN1, IGLL1, IL17RB, IL17RD, IL18, IL1R1, IL1RN, IL23A, IL33, IL4R, ILDR1, IMPA2, INHBA, INHBB, INKA1, INPP4B, IP6K2, IQSEC1, IRF1, IRF8, IRS1, IRS2, ISG20, ISM1, ISX, ITGA1, ITGA7, ITM2B, ITM2C, ITPR2, ITPR3, IVD, IVL, JCAD, JHY, JUN, KANK4, KCNE3, KCNH6, KCNJ2, KCNK1, KCNK7, KCNMA1, KCNMB4, KCNN4, KCNT1, KIF12, KIF19, KIF26A, KISS1R, KLF12, KLF17, KLHL23, KLHL3, KLK1, KLK12, KNTC1, KRABD2, KRABD4, KREMEN1, KRT1, KRT16, KRT20, KRT23, KRT31, KRT32, KRT39, KRT5, KRT6A, KRT6C, KRT74, KRT8, KRT80, KRT86, KRTAP3-1, KRTAP3-3, L2HGDH, LAMA2, LAMA3, LAMA5, LAPTM4B, LAT2, LBX2, LCN12, LCN2, LCP1, LEF1, LEPR, LEPROTL1, LETMD1, LHFPL2, LHX1, LHX2, LIMK1, LIMK2, LIMS2, LIX1, LMO1, LMTK1, LOC389831, LPAR1, LRATD1, LRFN2, LRIG1, LRIT2, LRP11, LRP4, LRRC10B, LRRC19, LRRC26, LRRC31, LRRC37A2, LRRC37A3, LRRC37B, LRRC66, LRRD1, LTF, LTO1, LUC7L3, LY6D, LY6G6C, LY9, LYPD1, LYPD3, LYPD6B, LYPD8, LYRM9, LYST, LZTS1, MAB21L4, MACROD2, MAD1L1, MAF, MAFB, MAN2A1, MAP1B, MAP2, MAP3K14, MAP3K20, MAP3K6, MARCHF2, MATN2, MAX, MC1R, MCM2, MCM4, MCM7, MCTP1, MCTS1, MDFI, MDH1B, MDK, ME1, ME3, MEAK7, MED18, MEF2A, MEF2C, MEGF8, MEP1B, MERTK, METTL21A, METTL22, METTL2B, MFAP3L, MFAP4, MFSD2A, MGLL, MICA, MICAL3, MIOS, MLLT11, MLXIP, MLXIPL, MME, MMP14, MMP16, MNX1, MON1A, MPP1, MPPED2, MRC2, MRGPRE, MSH5, MSLN, MSTO1, MSX1, MSX2, MT-ND6, MT1E, MT1F, MT1G, MT1H, MT1M, MT3, MT4, MTARC2, MTBP, MTR, MTSS1, MUC12, MUC13, MUC15, MUC17, MUC20, MUC3A, MUC6, MUCL1, MUS81, MXD4, MYADM, MYBPH, MYBPHL, MYH14, MYH3, MYH7B, MYL3, MYLK, MYLK2, MYO19, MYO1C, MYO5A, MYOM1, MYOM3, MYOT, NAA35, NADK, NAIP, NAMPT, NAT16, NBPF10, NBPF12, NBPF9, NCAPD2, NCAPD3, NCK2, NCOA7, NEBL, NECTIN2, NECTIN4, NEDD4L, NEK3, NELL2, NEMP1, NES, NETO2, NEURL1, NEURL1B, NEURL3, NFAT5, NFATC2IP, NFE2, NFIA, NFIC, NFKBIZ, NINL, NKD1, NKTR, NKX3-1, NMB, NOD1, NODAL, NOG, NOL4L, NOS1, NOS2, NOX1, NOXA1, NPAP1, NPB, NPC1, NPDC1, NPHP3, NPIPA1, NPIPA5, NPIPB15, NPIPB5, NPL, NPLOC4, NPW, NR0B2, NR2F1, NR3C1, NR5A2, NR6A1, NRARP, NRCAM, NRN1, NRTN, NSD2, NSMCE3, NSUN5, NSUN7, NT5M, NUAK2, NUGGC, NUP107, NUP210, NXPH3, OCLN, ODAM, ODF2L, OFD1, OLFM4, OLFML2B, OLFML3, ONECUT2, OSBPL6, OTOG, OTOP2, OTOS, OTULINL, OXA1L, OXGR1, OXTR, P2RY1, P2RY6, P4HA2, PACRG, PADI2, PALM3, PANX1, PAQR6, PARD6B, PARP4, PARVG, PASK, PBX1, PBX3, PCCA, PCDH19, PCDH7, PCDHB9, PCM1, PCNA, PCNX4, PCOLCE2, PCP4L1, PCSK5, PCSK7, PDCD1, PDE4B, PDE4C, PDE4D, PDE4DIP, PDE8B, PDE9A, PDK3, PDLIM1, PDXDC1, PDXK, PDZD2, PDZK1, PELI2, PF4, PFKP, PGCKA1, PGM2L1, PGM5, PGPEP1, PHACTR2, PHGDH, PHIP, PHKA2, PID1, PIF1, PIGL, PIGZ, PIK3R1, PIM1, PITPNM3, PITX1, PJA1, PKD1, PKDCC, PKN3, PLA1A, PLA2G4A, PLA2G4D, PLA2G4F, PLAAT3, PLAGL1, PLAGL2, PLAU, PLB1, PLCB2, PLCE1, PLCXD1, PLEKHA5, PLEKHA6, PLEKHG4, PLEKHG6, PLEKHN1, PLEKHO1, PLEKHS1, PLOD2, PLPPR1, PLS3, PLXNB1, PLXNC1, PMF1-BGLAP, PMS2, PNMA5, PNMT, PNPLA7, POC1A, POGZ, POLD1, POLE, POLG2, POMC, POR, POTEB3, POU5F1, PPCS, PPFIA2, PPIAL4G, PPL, PPM1K, PPME1, PPP1R14C, PPP1R1C, PPP1R26, PPP1R3B, PRAP1, PRDM1, PRDX3, PRKACB, PRKCQ, PROC, PRPF40A, PRR9, PRSS22, PRSS23, PRSS53, PRTFDC1, PRUNE2, PSEN2, PSIP1, PSMC3IP, PSMD10, PSORS1C2, PSPC1, PSTPIP1, PTCH1, PTGR1, PTK2B, PTPRE, PTPRH, PTPRO, PVR, PWWP2A, PYGL, QSOX1, QTMAN, RAB11FIP4, RAB26, RAB31, RAB37, RAB6A, RABGAP1L, RABL2B, RABL6, RAI2, RALGPS1, RAMP1, RAP1GAP, RAPGEF1, RARRES1, RASA4, RASD1, RASGEF1B, RASGRP3, RASL10A, RASL11B, RASSF2, RASSF6, RBBP4, RBBP9, RBM43, RBM5, RBMX, RBP1, RCAN2, RDX, RECQL4, REEP1, REEP6, REG3A, REG3G, REL, RFC4, RFC5, RGCC, RGL1, RGMB, RGS9, RHBDL2, RHOB, RHOBTB2, RHOQ, RHOU, RHOV, RIMS3, RIPK4, RLBP1, RMI2, RNASE1, RNASE4, RND1, RNF145, RNF157, RNF180, RNF182, RNF186, RNF207, RNF5, RORA, RPL21, RPL22, RPL22L1, RPRML, RPS4X, RPS6KA2, RPS6KA5, RRM2, RSPH14, RTKN2, RTN2, RUBCNL, RUFY2, RUNX1, RUNX2, RXRA, S100A1, S100A11, S100A3, S100A4, S100A6, S100A8, SAA1, SACK1E, SALL2, SAMD11, SAMD13, SAMD5, SAMD9L, SAPCD1, SAT1, SAXO5, SBSN, SBSPON, SCAI, SCD, SCML4, SCN3B, SCN8A, SCNN1D, SCT, SDC4, SDK2, SEC14L4, SECISBP2L, SEMA3B, SEMA4G, SEMA6A, SERPINA6, SERPINB13, SERPINB5, SERPINB8, SERPINF1, SESN1, SESN3, SFN, SFSWAP, SFT2D2, SGMS2, SGSM2, SGTB, SH3BP4, SH3BP5, SH3KBP1, SH3RF2, SHB, SHH, SHMT1, SHOX2, SHROOM4, SHTN1, SIAE, SIGLEC16, SIMC1, SIRPA, SIRPB1, SIX5, SKA3, SKIL, SLC10A3, SLC12A2, SLC13A3, SLC15A1, SLC16A1, SLC16A11, SLC16A2, SLC16A4, SLC17A9, SLC19A3, SLC1A5, SLC20A1, SLC20A2, SLC22A11, SLC25A30, SLC25A36, SLC25A51, SLC26A11, SLC26A3, SLC27A4, SLC29A1, SLC2A1, SLC2A14, SLC2A6, SLC2A8, SLC30A3, SLC35F5, SLC37A1, SLC3A1, SLC40A1, SLC43A1, SLC51A, SLC5A9, SLC6A7, SLC7A11, SLC7A7, SLC8B1, SLC9A7, SLC9A8, SLCO2A1, SLCO3A1, SLFN5, SLPI, SMAD7, SMAD9, SMARCA1, SMC4, SMC5, SMCO2, SMG1, SMIM24, SMIM5, SMN1, SMOC1, SMOC2, SMPDL3A, SMPX, SNAI1, SNAP91, SNCAIP, SNPH, SNTA1, SNX24, SORBS1, SORBS2, SOWAHD, SP6, SP9, SPAG5, SPANXN5, SPG7, SPIN2B, SPINK5, SPIRE2, SPON2, SPRR1B, SPRR2A, SPRR2D, SPRY4, SPTB, SPTBN1, SRSF11, SSPN, ST3GAL2, ST3GAL4, ST6GAL1, ST6GALNAC2, STARD5, STC2, STEAP2, STING1, STMN1, STON1, STOX1, STT3B, STX19, STXBP6, SUGP2, SULT1C2, SULT2B1, SULT4A1, SUN2, SUSD3, SYBU, SYT13, TACSTD2, TAF1D, TAGLN, TARBP1, TARDBP, TBC1D1, TBC1D10A, TBC1D16, TBX3, TCAF1, TCF3, TCHH, TCHHL1, TCN2, TENT4A, TENT5B, TENT5C, TERT, TET1, TET2, TFF3, TGFBR3, THBS1, THSD1, TIA1, TIMP4, TK1, TLCD2, TLCD3A, TLCD5, TLE4, TLK2, TLX2, TM7SF2, TMC8, TMEM119, TMEM131L, TMEM236, TMEM252, TMEM40, TMEM44, TMEM45A, TMEM47, TMEM8B, TMPRSS2, TMSB15B, TNFRSF11B, TNFRSF14, TNFRSF21, TNFRSF25, TNFSF10, TNNC1, TNS3, TOM1, TOP2A, TOPBP1, TOR4A, TOX3, TP53I11, TP53INP1, TP53INP2, TPPP, TPTE, TRAF2, TRAK1, TRAPPC3L, TRERF1, TRIB2, TRIL, TRIM29, TRIM54, TRIOBP, TRMT2B, TRMT44, TRNP1, TROAP, TRPM2, TRPV2, TSACC, TSC1, TSC22D3, TSHZ3, TSPAN11, TSPAN14, TSPAN18, TSPAN2, TSPAN4, TSPAN7, TSPEAR, TSPOAP1, TTC7A, TTPAL, TTR, TUBB2A, TUBB3, TUBG2, TYMS, TYW1, UBE2H, UBTD1, UCHL3, UCK1, UCN, UFSP1, UGT1A6, UGT1A8, UGT2A3, UGT2B10, UGT2B15, UGT2B7, ULK4, UNC13D, UNC5B, UNC5CL, UNC80, UNC93A, USH1G, USP15, VASH2, VAT1, VAV3, VDR, VEGFA, VENTX, VGLL3, VHL, VIPR1, VLDLR, VSIG8, VSTM2B, VWA5B2, VWCE, VWDE, WBP11, WDFY4, WDR44, WDR62, WDR90, WFDC2, WFS1, WIF1, WNK2, WNK4, WNT10A, WNT10B, WNT11, WNT3, WNT3A, WNT6, WSB1, XAF1, XAGE2, XPR1, XRCC2, YY2, ZAP70, ZBED1, ZBP1, ZC3H7A, ZCCHC24, ZDHHC11, ZDHHC2, ZFTA, ZIM2, ZMAT5, ZMYND8, ZNF157, ZNF169, ZNF195, ZNF232, ZNF248, ZNF251, ZNF254, ZNF273, ZNF33B, ZNF362, ZNF385A, ZNF385C, ZNF395, ZNF417, ZNF426, ZNF429, ZNF430, ZNF444, ZNF479, ZNF488, ZNF493, ZNF521, ZNF526, ZNF532, ZNF546, ZNF550, ZNF551, ZNF577, ZNF587, ZNF595, ZNF652, ZNF662, ZNF667, ZNF675, ZNF676, ZNF682, ZNF696, ZNF714, ZNF727, ZNF728, ZNF729, ZNF732, ZNF736, ZNF738, ZNF749, ZNF750, ZNF75A, ZNF763, ZNF775, ZNF789, ZNF814, ZNF85, ZNF93, ZNF99, ZWINT
Column: 13073_2021_926_MOESM3_ESM.xlsx-BoC10-Unnamed_25
Caption: models with wildtype sequences based on targeted NGS sequencing in the genes KRAS, NRAS, PIK**3**  Additional file 3: Table S2. Growth curves of all chronically cetuximab treated tumors, GSEA snapshots of enrichment results, and summary of gene expression data for each individual xenograft tumor analyzed

Genes (1162): AAK1, ABCA1, ABHD2, ABTB1, ACBD5, ACBD7, ACD, ACKR3, ACOX2, ACP7, ACTL8, ACVR1C, ADAM19, ADAMTS10, ADAMTSL4, ADGRG6, ADH1A, ADH1C, ADM, ADRA2A, ADSS1, AFP, AGR2, AGXT, AHCYL2, AHNAK, AIRE, AKR1B10, AKR1B15, AKR1C4, ALCAM, ALDH3A1, ALDOA, ALDOC, ALMS1, ALOX5, ALPK3, AMIGO2, AMZ1, ANGPTL4, ANK3, ANKRD36, ANKRD37, ANKS1A, ANO7, ANTKMT, ANXA13, ANXA2, ANXA9, AP1S3, APBA1, APBB2, APMAP, APOBEC1, APOBEC3B, APOC1, APOC2, APOH, APPL2, AQP12A, ARAP3, AREG, ARG2, ARHGAP33, ARHGAP40, ARHGAP42, ARHGDIG, ARHGEF3, ARMCX6, ASF1B, ASMT, ASPG, ASPHD1, ATAD3A, ATAD3B, ATF3, ATP1A3, ATP1B1, ATP2C1, ATP5MC1, ATXN1, AUNIP, AUTS2, AXIN2, AZIN2, B3GAT3, B9D1, BAALC, BAG2, BATF, BCAR3, BCL2, BCL2L15, BEGAIN, BEST2, BET1L, BEX3, BHLHE40, BIRC5, BLM, BLNK, BMP7, BMP8B, BNIP1, BOK, BOLA2B, BRCA1, BRCA2, BRICD5, BRSK2, BRWD1, BTBD16, BUB1, BUB1B, C12orf75, C16orf54, C1QB, C1QTNF1, C1QTNF12, C1QTNF6, C1orf52, C21orf58, C2orf72, C5orf34, C7, C8G, C9orf153, CA13, CA4, CABP7, CACHD1, CACNA2D2, CACNB2, CADM1, CADPS, CAMTA1, CARD14, CARD16, CASKIN1, CASP1, CASS4, CATSPER2, CBFA2T3, CBLB, CBR3, CBS, CBX3, CBX5, CCDC136, CCL5, CCM2, CCNG2, CCNL2, CCRL2, CD200, CD55, CD59, CD68, CD82, CDC20, CDC45, CDCA5, CDCA8, CDKN2D, CDS2, CDT1, CEACAM7, CECR2, CELF3, CENPH, CENPK, CENPM, CENPN, CENPP, CENPT, CENPW, CEP112, CEP68, CES1, CES2, CFAP74, CFI, CFTR, CGNL1, CHAC2, CHAF1A, CHAF1B, CHCHD10, CHEK1, CHEK2, CHGA, CHP2, CHRD, CHST4, CHTF18, CIAO3, CKB, CKLF, CKMT1A, CKMT2, CKS1B, CLCA1, CLDN1, CLDN2, CLEC12B, CLK1, CLK4, CLU, CMC2, CMTM3, CMTR1, CNKSR3, CNTN6, COL11A2, COL17A1, COL18A1, COMP, COQ8A, CPE, CPEB1, CPNE5, CPS1, CRABP1, CRIP3, CRYBG2, CSF3R, CSH1, CSTA, CTH, CTSF, CTSS, CXCL12, CXorf65, CYP11A1, CYP1A2, CYP2B6, CYP3A7, CYP4F2, CYTH1, DACH1, DAPP1, DCAF6, DCBLD2, DCN, DDRGK1, DDX24, DEF8, DEFA5, DEFA6, DEFB124, DENND2C, DENND3, DEPP1, DGKA, DHCR7, DHDH, DHRS11, DHRS2, DIAPH3, DISP2, DLL1, DMBT1, DMKN, DMPK, DMRT2, DNAH10, DNAH12, DNAJA1, DNAJB1, DNAJB2, DNHD1, DOCK3, DPP4, DQX1, DRD4, DRD5, DSCC1, DSN1, DTL, DUSP6, DUT, DYRK4, E2F1, E2F2, EDA, EDN1, EDN3, EFR3B, EGFL7, EGLN3, EGR1, EIF4A2, EIF4EBP1, ELAPOR2, ELF5, ELOB, EME1, EMP1, ENO2, ENPP3, ENPP5, EPB41, EPB41L2, EPB41L3, EPHA2, EPHB4, EPHX4, EPOP, EPSTI1, ERC1, ERICH4, ERICH5, ERLN, ERP27, ETHE1, ETV4, EVA1A, F10, F2, F2RL3, FABP5, FADS1, FADS2, FAM107B, FAM13A, FAM156B, FAM169A, FAM20C, FANCA, FANCD2, FANCG, FANCI, FANK1, FAS, FBXO10, FCGBP, FFAR4, FGF13, FGFRL1, FHDC1, FHOD1, FJX1, FKBP1B, FLYWCH1, FMN2, FMO5, FNDC10, FNDC11, FOLR1, FOLR2, FOS, FOXA1, FOXA3, FOXK1, FOXN3, FRMD4A, FRRS1, FRZB, FSCN1, FSD1, FTHL17, FZD10, GADD45A, GADD45G, GALNT16, GCHFR, GCLM, GCNA, GDF15, GDPD5, GFRA3, GGACT, GHSR, GINS1, GINS2, GINS3, GINS4, GIT2, GLIPR2, GLRA2, GLS, GLUL, GNAI1, GNG13, GNL3L, GOLGA6C, GOLGA6L6, GOLGA7B, GPA33, GPAM, GPAT4, GPM6B, GPR119, GPR19, GPRC5B, GREM1, GRIA4, GRIN2D, GSN, GSTM4, GTPBP6, GUCA2A, GUCY2F, GZMB, H1-3, H1-4, H1-5, H2AC13, H2AC16, H2AC17, H2AC6, H2BC18, H2BC21, H3C10, H3C12, H3C15, H3C2, H4C11, H4C13, H4C15, H4C3, H4C4, H4C6, H4C8, H4C9, HACD1, HACL2, HAS3, HAVCR1, HECTD2, HELLS, HEPACAM2, HES4, HES6, HEYL, HHLA2, HINT3, HIP1, HIRIP3, HKDC1, HLA-C, HLA-DPB1, HLA-DQB1, HLA-F, HM13, HMGN5, HMMR, HOXA2, HOXA3, HOXA4, HOXA5, HOXA6, HOXA7, HOXB2, HOXB3, HOXB4, HOXB5, HOXB6, HOXB7, HOXB8, HOXB9, HP, HPGD, HPN, HRCT1, HS6ST2, HSD17B2, HSD17B8, HSD3B7, HSF4, HSPB3, HTR6, ICAM3, ID1, ID2, IER3, IFI27, IFI30, IFI6, IGBP1, IGF2R, IGFBP7, IGFLR1, IGLON5, IGSF1, IGSF23, IL17D, IL17RD, IL20RA, IL7, ILDR1, INMT, INO80D, INPP4B, INSIG1, IP6K2, IPO9, IQCE, IQGAP3, IQSEC2, IRF9, ISLR2, IST1, ISYNA1, ITGA2, ITGA7, ITLN1, ITM2C, ITPKA, ITPR2, ITSN2, JADE1, JAK3, JAKMIP3, JAML, JAZF1, KAT2B, KCNG1, KCNJ12, KCNJ2, KCNJ8, KCNK1, KCNK5, KCNMA1, KCNS3, KCTD12, KCTD21, KDM5B, KHDRBS3, KIAA0319L, KIAA1958, KIF11, KIF19, KIF20B, KIF22, KIF25, KIF2C, KIF3C, KIFC1, KIZ, KLC3, KLF4, KLF9, KLHL34, KLK11, KLK12, KLK6, KLK8, KMT2C, KMT5B, KNG1, KRABD2, KREMEN1, KREMEN2, KRT20, KRT71, KRTAP19-2, KRTAP20-1, KRTAP4-1, KRTAP5-2, KRTAP5-5, LAMP3, LARGE2, LBH, LCE1E, LCN15, LCN2, LDLR, LDLRAD4, LGALS2, LGALSL, LGI4, LGR5, LILRA1, LIX1L, LMO4, LOC647264, LPA, LRIG1, LRP12, LRP4, LRRC19, LRRC26, LRRC27, LRRC32, LRRC66, LRRC73, LRRD1, LTK, LURAP1L, LY6G5C, LY6G6D, LYNX1, LYST, MAB21L2, MAD2L1, MAFF, MALL, MAN1A1, MAOA, MAP3K20, MAP3K6, MASTL, MATCAP1, MCM10, MCM8, MCRIP2, MDC1, MELK, MEP1A, MESP1, MET, METRN, METTL22, METTL26, MFSD2A, MIA3, MLXIPL, MMACHC, MMP9, MND1, MNMIP1, MPC1, MPIG6B, MRM1, MROH1, MRPL2, MRTFB, MS4A18, MS4A7, MS4A8, MST1, MT-ND5, MT1F, MT3, MTARC1, MTBP, MTFP1, MTMR11, MUC20, MUC4, MUC5AC, MX1, MXD4, MYADML2, MYLK, MYMK, MYOG, NAALADL2, NAGS, NALF1, NALF2, NBPF14, NCAPH2, NCMAP, NCOA3, NCR3LG1, NDRG4, NEBL, NECAP1, NECTIN3, NEDD9, NELL2, NETO2, NEU1, NFASC, NFIB, NGRN, NHS, NID2, NME4, NMRK1, NOL4L, NPHS2, NPIPB15, NPTX2, NPW, NR1D1, NR3C2, NRGN, NRN1L, NRXN2, NRXN3, NSMF, NT5DC2, NTHL1, NTN1, NTN4, NUAK2, NUDT1, NUDT15, NUGGC, NUP42, NXPE4, NXPH4, OAS2, OBSCN, OLFM4, OPLAH, OR5H1, OR7C2, ORAI3, ORC1, ORC6, OVGP1, P2RY6, PABPC1L, PABPC3, PACSIN3, PADI1, PAG1, PAH, PALM, PAM16, PAPLN, PAPSS2, PAQR4, PARD6A, PARP14, PARP4, PARP6, PARP9, PATE2, PBK, PBXIP1, PCDH11X, PCDHB9, PCED1B, PCSK1, PCSK4, PDE6A, PDIA2, PDLIM1, PDLIM5, PDS5A, PDZK1, PERP, PFKFB4, PFKP, PFN1, PGGHG, PHF1, PHF21B, PHGDH, PHLDA3, PHLDB1, PHYHIPL, PID1, PIDD1, PIF1, PIGL, PIM1, PINK1, PKD2L1, PKDCC, PKMYT1, PLA2G7, PLAAT2, PLAC1, PLAC8, PLAUR, PLCD1, PLCD3, PLCL2, PLCXD1, PLEKHB1, PLEKHG2, PLGLB1, PLK1, PLK2, PLOD2, PLTP, PLXNA2, PMAIP1, PML, PMP22, PNMA1, PNRC1, POC1A, POF1B, POFUT1, POLR1G, POLR3K, PON2, POU4F1, PPARGC1A, PPIAL4G, PPIH, PPM1J, PPP1R3E, PRAC1, PRAG1, PRAME, PRAMEF5, PRICKLE2, PRIM1, PRKACB, PRKCH, PRKX, PROCR, PRODH, PROSER3, PROX1, PRR11, PRSS23, PRSS53, PRUNE2, PSAT1, PTGDS, PTGES, PTK2B, PTPRH, PTPRO, PTPRR, PTTG2, QPCT, QSOX1, RAB26, RAB9B, RABL2B, RAC2, RAC3, RAD51AP1, RAD51B, RAD51D, RAD54B, RAD54L, RADX, RALGPS2, RAMP1, RANBP6, RARRES1, RASAL1, RASD1, RASIP1, RASL10B, RASSF10, RASSF2, RBBP4, RBL1, RBP2, RBP7, RBPMS, RCAN3, RDM1, RDX, RECQL4, REEP6, RELL1, REP15, RETNLB, RFWD3, RGMA, RGN, RHEBL1, RHOBTB1, RIBC2, RIGI, RIIAD1, RIMS3, RMI2, RNASE1, RNASE6, RNASEH2A, RNF125, RNF13, RNF180, RNF182, RORB, RORC, RPS29, RRM2, RSKR, RTN4RL2, RUMY1, RUMY4, S100A1, S100A16, S100A4, S100A9, S1PR2, SALL4, SAMD5, SAPCD1, SATB1, SCAMP5, SCD, SCD5, SCGB2A1, SCHIP1, SCIN, SCNN1B, SCRN1, SDCBP2, SEC14L4, SELENOM, SELPLG, SEMA3B, SEMA4B, SEMA4D, SERPINA1, SERPINA10, SERPINA6, SEZ6L2, SFRP2, SGK3, SGMS2, SGO1, SGSM2, SH2B2, SH3BGRL3, SH3BP4, SH3D19, SHANK2, SHC3, SHCBP1, SHISA6, SHISA9, SHMT2, SHPK, SHROOM2, SIAH2, SIGLEC6, SIRPB1, SKAP1, SLC11A2, SLC15A1, SLC16A10, SLC16A3, SLC16A6, SLC16A9, SLC22A11, SLC22A14, SLC22A15, SLC22A7, SLC25A27, SLC25A34, SLC25A51, SLC26A2, SLC26A3, SLC27A5, SLC2A1, SLC2A5, SLC31A1, SLC36A4, SLC39A8, SLC3A1, SLC41A1, SLC4A1, SLC4A11, SLC4A8, SLC51A, SLC51B, SLC6A8, SLC7A11, SLC7A5, SLCO3A1, SLFN5, SLMAP, SLX1A, SMC2, SMG1, SMIM1, SMIM24, SMIM7, SMOC2, SMPDL3A, SMR3A, SNRNP25, SNRNP40, SNTG1, SNX25, SOD2, SORBS2, SOWAHD, SOX4, SP100, SP6, SPACA3, SPAG1, SPAG5, SPATA21, SPC24, SPDEF, SPIB, SPINK4, SPIRE1, SPMIP6, SPRR2E, SPRR2F, SPRY4, SRPX2, SSBP3, SSC5D, SSTR1, SSX3, ST18, ST6GAL1, ST6GALNAC1, ST6GALNAC3, STEAP3, STK38, STK38L, STMND1, STRC, STX19, STXBP5, STYK1, SULT1A4, SULT6B1, SVEP1, SYN3, SYNE1, SYNE2, SYT13, SYT17, SYT2, TAC3, TACC1, TACC3, TACR2, TAF1L, TAMALIN, TANGO6, TAS1R3, TAS2R19, TBC1D2, TBL1X, TBX3, TBXA2R, TCAIM, TCEAL2, TCEAL9, TCF23, TEDC1, TEDC2, TENT5C, TFF3, TFRC, TG, TGM2, THAP12, TICRR, TINAG, TIPE1, TIPIN, TKFC, TLE4, TMC8, TMCC2, TMEM107, TMEM131L, TMEM143, TMEM145, TMEM154, TMEM170B, TMEM171, TMEM200A, TMEM236, TMEM63C, TNFRSF10A, TNFRSF11B, TNFRSF12A, TNIK, TNNT1, TNS1, TNS4, TOLLIP, TONSL, TP53I3, TP53INP1, TP53INP2, TRAF5, TRAIP, TRAPPC3L, TREX1, TRIM29, TRIM7, TROAP, TRPC1, TSC1, TSC22D3, TSHB, TSNARE1, TSPAN12, TSPAN5, TSPAN7, TSPOAP1, TTBK1, TUBB8, TUG1, TUSC1, TYMS, U2AF1L4, UBAP1L, UBE2H, UBE2T, UBXN11, UCHL1, UNC5B, UNC80, UNC93A, UPK3A, UPP1, USP13, USP17L25, USP32, USP49, UTRN, UXT, VEGFA, VENTX, VGF, VPS37D, VSIG10, VSIG8, VSTM2L, VWA5B1, VWCE, WASF3, WBP1L, WDHD1, WDR54, WDR90, WFDC2, WIPF3, WIPI2, WLS, WNT5B, WWP1, XAF1, XDH, XKRX, XRCC3, XRN2, YAP1, YBX2, ZBTB16, ZBTB4, ZFYVE16, ZG16, ZGRF1, ZMYND8, ZNF112, ZNF2, ZNF225, ZNF226, ZNF285, ZNF420, ZNF532, ZNF541, ZNF575, ZNF641, ZNF704, ZNF736, ZNF775, ZNF789, ZNF853, ZNF888, ZSCAN18, ZWINT, ZYX
Column: 13073_2021_926_MOESM3_ESM.xlsx-BoC20-Unnamed_23

Genes (335): ABCC9, ABCG1, ACAD11, ACKR3, ADAP2, ADGRB2, ADGRG6, ADRA2A, AKAP7, ALCAM, ALDH1A3, ALDOC, AMIGO1, AMOT, ANGPTL4, ANGPTL6, ANKRD37, ANO7, AP1S1, APPL1, AQP12A, ARMC2, ASIC1, ATG16L1, ATP1A3, ATP23, AZIN2, BAG2, BAX, BEX3, BIK, BNC2, BTBD16, BTNL3, BTNL8, BTNL9, C1QTNF12, CA1, CABP1, CACNA1C, CAPN13, CARD11, CASP1, CCDC28B, CCL14, CCN6, CCNJL, CD68, CD7, CDK12, CEACAM1, CEBPZOS, CES2, CHCHD10, CHODL, CHP2, CHST6, CIMIP2A, CLDN1, CLDN11, CMTM6, CMTM7, CNN3, CNTFR, COL5A3, CORO2A, COX6B2, CPLX1, CPLX2, CRLF3, CTSS, CTSV, CXCL1, CXCL2, CYP3A5, CYP3A7, DCXR, DEPP1, DHRS11, DHRS2, DHRS9, DLK2, DNAJC5, DNM3, DOCK11, DPF3, DQX1, DSCAML1, DYNLT2B, EDN3, ENTPD8, EPHB1, EPHX4, EPSTI1, ERAL1, ERICH5, EXOC6B, F3, FABP2, FAIM2, FAM110C, FARP2, FBXO10, FBXO2, FHIP1A, FITM2, FKBP10, FNDC10, FOXO3, FXYD3, GAD1, GALNT8, GBP2, GCG, GNA11, GOLIM4, GOLT1B, GOPC, GPR35, GRB10, GREM1, GUCA1B, HAAO, HAPLN3, HAVCR1, HECTD2, HGSNAT, HIPK2, HK2, HNF4A, HNRNPA1, HS3ST6, HS6ST2, HSD11B1L, HSD11B2, HYAL1, ICAM1, IGSF8, IL15, IL20RA, IL6R, INF2, INSL5, IRX3, IRX5, ITM2A, ITPKA, JADE2, JHY, KCNAB2, KCNH6, KCNK10, KCTD12, KIF12, KPTN, LEF1, LEFTY1, LMBRD2, LRP4, LSM10, LSM14B, LY6G6D, MAF, MAGEA11, MALL, MAOA, MAP2K3, MAPK11, MARCKSL1, MBNL3, MBP, MDFI, MEAF6, MECP2, MICA, MICAL3, MIEN1, MLLT6, MMP14, MMP7, MOCS1, MPP1, MRAP2, MS4A10, MS4A8, MT1E, MT1HL1, MTARC1, MTCL3, MTHFD1L, MTRES1, MUC2, MXI1, MYRF, NCAM1, NCMAP, NEDD9, NEFH, NGEF, NGRN, NHS, NINL, NKAIN1, NPR3, NR3C2, NRTN, NTS, NUDT14, NUDT8, NUP210, NUP42, ODF2L, ONECUT2, P2RY6, P3H3, PALD1, PAQR6, PARM1, PCBP3, PCK1, PCP4, PDE9A, PERP, PF4, PFDN6, PHC1, PHF1, PHF21B, PHLDB1, PI3, PIP4K2A, PLA2G10, PLCB2, PLCB3, PLCD3, PLCXD1, PLEKHA5, PNCK, PNMT, POC1B, POFUT1, POU2AF3, PPARD, PPP1R1B, PRELID3A, PRNP, PROSER2, PTPRH, QSOX1, RAB3A, RADX, RAP1GAP, RAPH1, RARA, RBM24, RBP4, REEP1, RFFL, RGN, RHOT1, RIIAD1, RMDN2, RNF125, RNF13, RNF152, RPL22L1, RPRM, SAT1, SCGN, SEC63, SEPTIN3, SEPTIN6, SERAC1, SERPINA6, SESN1, SFT2D1, SGF29, SH3BGRL3, SIT1, SLC39A7, SLC5A11, SLC6A12, SLC6A16, SLC9D1, SLFN13, SLPI, SMIM24, SPDEF, SPRY1, SPRY4, SPTBN2, SSTR1, ST3GAL1, ST6GAL1, SYPL1, TAF5L, TAOK1, TCAP, TCEAL2, TCN1, TESMIN, TFPI, THBS2, TM4SF1, TMEM123, TMEM164, TMEM171, TMEM222, TMEM25, TMEM35A, TMEM86A, TPTE, TRIM36, TRIM41, TRIM65, TROAP, TUBB8, UNC13D, VAMP2, VCAN, VLDLR, WASF1, WLS, WNT11, XKR7, YTHDF1, ZBTB7B, ZFP36, ZG16, ZNF157, ZNF300, ZNF575, ZNF662, ZNF703, ZSWIM1
Column: 13073_2021_926_MOESM3_ESM.xlsx-BoC32-Unnamed_26

Paper: PMC8283888 (part 1 of 14)
